Source: Rummagene, which extracts columns of genes from supplementary tables. Genes are given as human symbols even where the study used another organism, and not in the table's order.

Genes (206): DUSP16 STEAP4 PRKCD NEGR1 PHF24 ACVR1C RLF PDE4B SLITRK5 GHDC GPR171 PGAM1 KDM3A GPR12 EZR TNFSF4 WIPF3 AKR1E2 JAG1 SCN1A PLIN1 DHRS7 TNIP1 PROX1 LRRN3 CLSTN1 SLC34A2 ZNF536 MGAT1 ABCC4 SORBS2 EPB41L4B RIC3 VPS37B MRPS12 CIDEA FMC1 UBL4A SLC45A4 HMGCL MSX1 SAXO1 MSX2 CMIP PCED1B RAPGEF2 OTOG FNBP4 B3GAT2 RFX6 C8orf34 ARL13A TGFBRAP1 LMAN2 PRDM7 FAM3C RAB11FIP3 UBE2O LBH AGTR1 TMPRSS9 ERBB4 DENND11 PTGFRN ATP11B GABRP CCDC85C HK2 LRRC59 KIAA1549L HMX1 RASD1 C10orf143 MYH2 PDZK1 CEACAM16 MBD5 UGT2B4 BLACAT1 C11orf52 HES4 ARHGEF38 FNDC3B CTHRC1 GOSR2 GABRA1 NPBWR1 TRIB1 GGACT FZD4 FURIN PRAC2 PRKACB USH1C C2orf72 FNDC7 KREMEN1 VWC2 LFNG CNTN4 MMP3 PLAGL2 GBP5 GRM7 RAX2 ZNF226 FAM162A RRAGC OSTC P2RY14 KLRC4 RAX RFLNB MED12L PRSS23 ITGA2 MEGF10 SLC7A11 RB1CC1 TMEM63A ZNF608 PDE5A GRIA1 MTHFD1L TBC1D5 PFKFB4 COA4 EPDR1 ADAMTSL1 ENPP2 PDE8B GARIN6 MC4R GLDN HSD11B1 CAPN15 PAPLN AGXT CHAMP1 TEX38 MMP12 IGDCC3 SPMIP2 CCDC122 PAOX LHX2 TGFB3 VANGL2 LDLRAD4 BNIP3 SLC30A10 FAM177A1 RAB9A CCDC88C HMBOX1 PRSS36 RCN1 CDC14A SPATA31J1 ATP7B ITPRID1 F2RL1 GLUD2 KRT1 RNF34 CCNH LHFPL1 IL4 ADAM22 VWDE ZNF516 SLC16A13 PKM SVIP ZP3 RND2 LUZP2 STARD4 SFRP4 ZNF821 NCR3 FUT9 DNAJC21 NXPH3 PRDX6 SRI FARP1 ZNF174 ENO1 IRS2 NIPAL4 ARL5A NMNAT3 PLAGL1 NXNL1 KDM7A IL1RAPL2 TRAPPC3L TRAM2 PLS1 CTSG CDH8 TENM3 WNT7A SOX13 CCDC179
Column: 41593_2026_2432_MOESM2_ESM.xlsx-Supplementary_Table_4-Unnamed_37

Genes (49): LRRTM4 RHOV CDC14B SAMD8 SFTA2 CIMIP2A HOXB4 ACKR2 NIBAN3 ADRA2B GALNTL5 RGS21 SLC35G3 CDH2 HBQ1 FGF10 PHACTR1 ZNF705D KIF1B RNF180 KCTD1 LY6G6C DDX50 ERVV-1 SPMAP2L CCDC166 PATE2 AGTR2 KIAA0825 NANOGP8 RGS7BP LINGO3 STOX1 HES5 ANO1 KCNJ1 NAGS XKRX CXCR3 ZNRF4 KCNJ4 OR52A1 SPOCD1 CELF2 GSDMB DDX21 LYLDT1 CXCL13 MSRA
Column: 41593_2026_2432_MOESM2_ESM.xlsx-Supplementary_Table_4-Unnamed_38

Genes (996): KLHL25 EWSR1 VPS52 ENOPH1 KANK2 NMNAT1 CLEC16A CMPK1 PARP11 OR9A2 CUL4B ERCC6L2 ERCC2 RBM10 UBXN2A CREB3L1 ANKRD27 CWF19L1 ARIH2 VPS35L PTPN11 ZNF573 NDUFS1 RANBP3 MRI1 CRAMP1 BICD2 NBPF15 PRKACA FAF2 MAP3K10 CA11 EIF2B3 DNMBP EIF2AK2 DDHD2 CDK13 SRSF4 NUP214 ARPC1A IDUA HUS1B CRYZL1 UPF3A GOSR1 TUBD1 ZNF16 LCMT1 NFX1 PPP2R5E DAZAP1 NAA50 YLPM1 PMS2 LZIC ADD1 KLC1 VIPAS39 RASA2 DIP2A MTOR THADA EEF2K ALDH7A1 USF3 SP1 UBAP2L INTS4 GTF2H2 RAB3GAP2 CNOT6 RNF121 CCDC107 CTPS2 SMO ARMCX5-GPRASP2 LASP1 SEC22A STK24 PSEN1 PLCXD1 EMC3 NR1H3 IGBP1 NMT1 STAM2 ZMYM5 ARNT SIGLECL1 ZFP64 STK25 ACIN1 PAFAH1B1 SNRNP70 GLRX3 CREBBP PEX13 PCGF6 PIAS4 ARHGAP1 ZNF652 SMG6 FBXO34 ABL1 POLR3A KLHL22 PIWIL2 BRF1 IPO7 PAK4 EPS15L1 OR7A17 ZNF562 C2orf42 TM9SF4 TTLL3 S100PBP NSD1 ZNF235 TRRAP PARP4 VPS45 UBOX5 TMEM248 UIMC1 CASC3 RPA1 ZBTB1 ZNF251 PBRM1 HM13 CASP7 HMG20A RPN2 TUBG2 HDX CHLSN SLC39A9 DENND6A MED26 NUP98 SPTLC1 PEMT UNC13D MIER2 UBTD2 NSRP1 TNRC18 FN3KRP NCK1 NAT10 ZNF680 SCAP UBAP1 SLC4A1AP CHD8 EPN2 PPP2CA MYH10 STX8 EHMT1 DNAJB12 SMG9 MTA3 KCTD2 VAPB TRIP11 ZZEF1 ZNF14 DLG5 PRPSAP2 ZC3H18 UBE2Z STIMATE DHX57 MIMS1 SPAG9 MLH3 TEAD2 UBN2 TASOR2 GPSM1 RANBP10 GPBP1L1 ROCK1 MARK3 C19orf38 EIF3CL MAML1 RNF10 MARK2 ZNF783 USP7 DPP9 CDKL3 TASOR CDR2 WDR24 MDN1 UBE4B FIZ1 COG4 ZNF362 CCDC126 MYL5 ING5 TUBGCP2 TNPO2 SHPK PRPF3 KMT2C CRK RCC1L UBE2L3 PSMD9 MAPK8IP3 CERS5 GAK SEC24A SLC20A2 STAMBP METTL21C MRC2 ZNF236 PTDSS2 THOC1 FBXW4 TUBGCP5 NCK2 LETMD1 HAUS5 MAGT1 MNT ELMOD3 PPP2R5C GOLGB1 ARHGEF7 KAT7 NVL STYXL1 RNF216 NSUN2 DAP BORCS5 COQ5 IGDCC4 HGSNAT CCM2 MTDH CEP290 STK35 PPP1R12C CWF19L2 TUT7 GBF1 NLGN4Y ETFA AP1M1 XPO6 RASA3 BABAM2 DNAJB11 MAMLD1 ALG1 GPR137 DTX2 SPATS2 CS SYMPK COG7 IMMT ATG4B AFF4 TIMM9 DHDDS CAPNS2 FAM149B1 TBC1D17 SLC12A9 TULP3 POLR3C BPTF NPHP3 SMARCD3 DDX31 XIAP ADIRF KERA WDR86 ZBTB8A IP6K2 PSAT1 BANP SETD2 PSMA6 GRAMD1A MRPS6 LRRC41 QRICH1 PPP1R37 VAV2 ZDHHC7 DDX19B ZNF787 NBPF12 IL18BP TESK2 TRIM27 SREBF1 GPAT2 CHCHD6 STARD3 SPPL2A KDM5D ATP6V0E1 SETD3 FNBP1 TMEM131 TYSND1 SNX4 ACO2 AQP8 BCL2L2-PABPN1 MSL2 GPBP1 AEBP2 SH3PXD2B EVC2 GATAD2B SCAMP3 ZNF461 TRMT61B RALY CDX1 USP33 PRMT7 SWI5 ITFG1 CD99L2 ZNF559 DFFA CSNK1G1 ZC3H7A METAP2 POLR2J3 UTP4 KMT5B USP48 SZRD1 SEPTIN2 UROS EXOSC7 ZNF283 COG3 TCAIM TUBGCP6 FXR2 ZBED4 TTC9C ZFY CNOT10 RCOR1 COMMD10 UBR2 MALSU1 PRH1 RAB35 ARMC5 SEC11A SCAF8 ZDHHC6 PRKN SNX27 RMDN2 NDUFA10 DHX35 HSPA4 ETHE1 ZBTB35 EGFR MAP4 GPR173 SCAF4 UBR5 ALDH2 ATG13 C3orf62 USP20 BFAR PIGU ST3GAL2 KCTD13 FBXO46 LANCL2 BRD1 SEC61A2 PDPR TAF8 SCARF2 CAPN2 ZNF518A USP37 BTF3L4 PPM1D DCPS CLPTM1 HDGFL2 GIGYF1 STAU1 PINX1 ATF7 NBDY SMIM7 ZNF320 PTPN23 ACSF3 DHTKD1 INVS ZNF638 RAB8B LARP1 USP39 DHX30 CAMSAP1 PPP2R1B RIPK1 ST7L RPRD1B SFSWAP AP2A1 STRN CLCN2 ZNF136 PPIL3 RAB40C GTF3C2 C16orf95 ZNF282 PITRM1 CAST ZFP30 TVP23C KANSL3 SMARCB1 DCAF10 POLR2J2 SUCLG2 CDK12 TEX36 NXN TMEM216 VPS16 UGGT1 WWC3 ZNF423 AKAP10 YY1AP1 UNK FOXK1 COMMD1 MRPL48 SH2B1 GOLGA2 INAFM1 RAD52 ZNF658 PELP1 EFTUD2 FARP2 NPLOC4 CSAD ANO6 ZNF3 SMARCD2 ABHD8 ATG2B KYAT1 NOL10 TRAF2 PPP2R2D ZNF500 KPNB1 TATDN2 STX4 NMS UBE3C WRNIP1 TTC23 BTRC SLC27A5 GCDH ELAVL1 GATAD2A SP110 GTF2IRD2B DNAJC7 PARP6 ZNF471 AXIN1 PBX2 HSF2BP SLC25A17 DGKD FAM120C SARNP KIAA1328 AAAS PHF2 NCOR2 MCM3AP EIF2AK1 PDCD6 PPP2R2A NOP58 CLPX GMEB1 ZNF791 SUZ12 ERCC8 SPOP INTS3 GNL3L CTNNBIP1 TMX2 RBM14 RPS4Y1 CAPZA2 CACNA1I RNF31 TYW1 STX5 KRTAP10-4 NOBOX LUC7L DEAF1 STAC3 SLC25A43 PRPF40B SLC27A1 MORC3 UPK2 MGMT DERA PAAF1 TAF1 SMURF1 KHDRBS1 NHLRC2 MPZL1 ZNF442 YWHAQ SMOX ASH2L SAMD4B CFDP1 LBP ASAP2 PRMT2 ETF1 UBR1 ACTR3B BCL2L13 PXMP4 N4BP2 CIAO2A PRR14L FUBP3 RNF40 AARSD1 PLD6 FAM151B GCN1 GNL1 PPCDC THRA TAMM41 ABCB10 PLCG1 PCBP2 SP2 ZNF592 HNRNPM TMEM165 ARHGEF2 PIGL HDLBP PHF12 KLHL20 PHF20 PRPF6 TET1 ABCC10 MAP3K14 CCDC32 ZYG11B KHDC4 SAP130 GTPBP1 TEKTIP1 TADA2A PLIN3 MAP3K2 CCDC144A CPNE1 TTI1 PRDM10 DAP3 MED1 MLEC SETDB1 FKRP SMG7 CHRNA7 SCFD2 BBS4 SS18L1 ZNF785 PLEKHM2 LYRM4 AP3S2 ANAPC7 KCTD20 EXOSC10 SF3B3 PRORP NINL NPIPA1 ZMYM4 TMEM8B FBF1 AP3M1 MRTFA PDS5A FAM13B UQCC1 COMT GAPVD1 TBC1D13 HSCB ZSWIM5 NGDN SKIC8 CYP20A1 RRP12 ADNP ARHGEF40 ZCCHC14 PPP6C NPRL3 PTPN9 AP1G1 CNIH3 VKORC1L1 NBR1 KIF5B TMEM265 CDC123 IFNAR2 PIP4K2B NADK LCOR FTO XPO4 CHODL DCP1A DMPK GALNT17 GLE1 GNB1 METTL2B ZNF26 FUS VPS54 ZNF347 ZNF146 STX12 METTL16 ASXL1 ANKLE2 PRDM2 PI4KB SUFU RNF170 EEF1AKMT1 SMIM12 PPP2R5D ZNF135 ZNF148 NRDE2 PMF1 HNRNPUL2 RABEPK TOR1AIP1 BRD4 ATG10 ZNF875 SDHC ERGIC1 CDK5RAP1 NPIPA9 PRKRIP1 PIP5K1A MUCL3 AGO2 GIPC1 PRKAG1 KCNG3 INO80D CAD ZER1 SPG7 EAPP SMARCAL1 HHIPL1 ZNF407 ZC3HC1 RNF38 NPEPPS IFFO2 CRTC1 ATAD3B RAB1A LYRM9 RNF115 ZNF30 TMEM161A ATF6B MED13 PEX26 PPIH RABGAP1 CASK EIF3C BAZ1B PSMD11 XPNPEP3 PPP6R2 UBE2D2 STARD7 ATF1 GNL2 RIMKLB POFUT1 UNKL GTF2IRD2 DDX55 EEA1 AKT2 KMT2D HOOK3 TSLIG3C TTC7A ZCWPW2 GLYAT RAD51C COX19 SLC66A2 DGCR8 GNA12 ANO10 INTS7 WDR37 GNE ACOX1 ANXA7 BDP1 ECD TFDP1 MYO19 RANBP17 MIGA1 PPP2R3C DPM1 DDX59 GARIN1A CHMP4B ZCCHC10 REV1 SPIDR LIME1 SYNGAP1 KIAA0232 EVL VPS13D RASA4B NDUFV3 TMEM184B GGA3 DNAJC17 MRAS BTN2A1 POFUT2 SLC16A2 NOMO1 FAM156A MBNL3 SLC35E2B TAF12 VHL ZFAT KPNA6 SLC23A2 DHRS7B WIPF2 SLC35A1 PCGF3 UTP6 TATDN1 LZTR1 ADIPOR2 ECPAS ZNF114 SRP68 LONP1 ZNF398 ARMCX4 ATRN POU6F1 OGT ANKFY1 TXNL4B ARMH3 POLR2H DNAAF5 DGCR2 C1S ANGPT4 SERINC5 YWHAE ZNF142 POGZ PRPH2 DCAF1 OXSR1 MGRN1 AMFR AARS2 TRPV1 PNPLA7 EIF5B NUCB1 PPP4R3A MSH2 PIPOX PLD3 NIPA2 RXRA TIRAP AACS ZDHHC20 CMTR1 CBL ZNF557 GPATCH8 PRDM11 WDR20 NSMCE2 UBA2 TBC1D20 MRPL37 MED16 XXYLT1 ARID4A FBXO33 ZFYVE1 MTM1 FRS2 PTHLH IRF2 OR56A4 SFMBT1 ZC3H4 STK32B TMEM14B ELP4 ZCCHC8 RTEL1 POM121 CTAGE6 TPD52L2 ZNF417 ARHGEF18 C1orf159 ANAPC16 SYNGR1 LRRC4B SLC33A1 EXD3 CCDC7 PPFIA1 RBX1 RETREG3 ALKBH1 PACS2 SLAIN2 ATRX ANKRD52 KAT6A GLB1 TIPIN RNF150 ELP3 STRADA ZNF846 THRAP3 OTUD7B ATXN10 NF2 NUDT4B PHYKPL TRAF3 RBSN UBA7 CLASRP FOXK2 GPATCH1 FGD1 ZNF202 MAU2 ZFAND6 NRBP1 TMEM41B POM121C RPA2 DIS3L LARS2 RAB28 ATXN2 BTBD2 TMEM168 NBPF1 CUEDC2 ADAMTS13 ZNF709 AVL9 UPF2 LETM1 RAPGEFL1 ANKRD16 BICRAL PTK7 EIF2AK3 RAB10 SKI DIAPH1 ZNF37A PI4K2B MGA KLHL21 ZNF594 NCKIPSD ASH1L WDR27 TRAP1 SCGB2B2 CIZ1 SPECC1L ALG11 ZC3H7B PXYLP1 GEMIN5 AMBRA1 HDAC8 TXNL4A ZNF721 IFNAR1 TFCP2 ZNF653 ERBB2 MTHFR DIDO1 SEC63 DIS3L2 FBXW11 MVK LYSMD4 PCDHGA10 XYLT2 PKNOX1 POFUT3 TTC38 MLXIP BCL7C SFXN4 DPP8 TSC2 KDM2A DCAF8 NAGK INTS15 AHDC1 TBL1XR1 MCPH1 HERC2 RBBP6 MEF2B
Column: 41593_2026_2432_MOESM2_ESM.xlsx-Supplementary_Table_4-Unnamed_39

Genes (32): MMP9 FOXD4L5 CYP2C18 CD79A ACR PLA2G2C OR6F1 TM4SF4 OR51Q1 TNFRSF13B CPNE6 PPP1R3G CRYGS TRIM72 PHYHIP KCNK7 EID3 OR8J1 ROPN1 DNMT3L ADAM21 METTL27 TBC1D8 CD19 RIMBP3C MAS1 PABPN1L ANKRD30BL EPO OR52N5 IL22RA1 SCYGR4
Column: 41593_2026_2432_MOESM2_ESM.xlsx-Supplementary_Table_4-Unnamed_40

Genes (245): EEF2KMT C4orf51 BBS9 FABP5 MYH11 PPL KLHL29 NXPH1 LMX1A TMX4 WFDC10A USP5 VTN SMIM10 PPM1J SLC71A1 TSHZ1 SIGLEC15 LINGO4 IFT22 WNT3A LTBR SPTBN5 CD47 LRRK2 LY6G6F PKP1 FZD1 C17orf113 LIG4 GBP3 TMED7 C1QL4 TSHZ2 KCNA4 OR2L2 TMEM64 COX14 MLXIPL LEFTY2 SPART CD300E MCUR1 TMEM52B FRRS1 SLC30A8 DDX28 OR51B2 DROSHA RNF212 PCSK1N SLC30A4 FAM171B PAX8 TSLP ENOX2 SPON2 IFITM1 DSC1 GLRA2 NAT8 ARNT2 ATP6V1G3 NR4A2 DSEL PRSS2 SLC35D3 STATH GBX2 LY6G6D AURKC TGDS ULBP2 PGR FBN2 GPR155 MBD6 GPR180 RBM42 CCDC172 ABHD11 CR2 EPPIN AIP NT5DC3 DMRTA1 TM9SF3 TBC1D9 VWA7 DTWD2 DEFB104A MT1F ATP6V1B1 USP2 PAQR8 SLC39A14 CDC34 CACNA2D2 NEU1 MYOM3 OBP2B ADIPOQ SPINK5 PRR27 KLHL34 ROS1 IL2RB DEFB107B IDS ZNF563 BAG1 ALPK1 HTN3 THG1L EPHB6 CDKN2AIP MTERF1 CCNA1 CHI3L2 IGLL1 MOCOS DNAJB1 FIBCD1 ZNF572 NOS1AP PRSS56 FLOT2 KLF5 WFDC8 WDR18 TIPARP CHMP2A TPGS1 RAB6C PSORS1C1 S100A5 WDR19 RBMS1 CA2 OR13C3 GOLGA8R SLC24A4 GPD2 FOLR1 FXYD1 ANKDD1A GZMM ZNF10 C5orf46 MYPN GBE1 SYT17 DUS3L CDSN BPIFA2 MAP3K5 TMC5 CORT OTOP2 ABHD17C TAX1BP1 MPZL3 RASSF9 FOXI1 NPFFR2 BRINP2 KLRF1 CDC50B ACKR4 ABO TXNRD1 OR2AK2 FAH NPRL2 HYAL4 EDARADD C19orf85 PCDHB13 IRX4 WNT2B ARK2N TRIM34 PRR15L DCC MOG DUXB ASB18 LRCOL1 CALHM6 SSBP4 CAPN12 MDFIC ASCL2 BAG2 MYBPHL SMC6 RAB40B KIRREL2 OGFOD1 PHKB SAA1 NIT1 MSTN CLCF1 ALK TRIM38 CAPG AMOT GML MAGEB17 PLA2G7 TMPRSS11E KLK13 ALDH1A1 CHRND CPLX4 C6orf141 CLEC19A SFR1 ELOVL6 NFIA ZNF829 DCTD DUSP3 ANXA10 CCDC6 TDRD6 ACP7 DDX17 CDC42 POLN KCNK1 TAAR2 FXYD3 HMGN3 AKIRIN2 SLC4A9 CD22 FAM3B MVB12B PDZD9 ENPEP SFXN5 LMX1B PCDHGC5
Column: 41593_2026_2432_MOESM2_ESM.xlsx-Supplementary_Table_4-Unnamed_41

Genes (69): OVOL1 SMIM32 CCDC13 TMEM185B PLXNB3 ZNF80 PSG5 ANKRD54 MAGEA11 RPP25 OTOS FCGR3B AMELY FGF12 SH3TC2 VCX TMEM176A TBC1D3D IGSF23 TEX47 HNF4A EGF PER3 COL22A1 SYT13 PTPRZ1 GJD4 ADGRG1 RANBP6 KISS1R CIMAP1C BSND HSPA1L CHTF8 TLDC2 TREML2 CLCNKB WFDC1 RAPGEF5 SAPCD1 TARBP2 WDFY2 INSL6 RNF183 CIPC PHLDA2 SGMS1 SEC14L3 OR7D2 CLEC4D KLHL31 HBD RASGRF2 BNIPL B3GNT8 GAS2L1 ADCYAP1R1 MYBPC1 SLURP2 SERPINA5 CTCFL G0S2 CCL14 TBC1D3I FBXL7 TRABD TNFSF13 LHB RASGEF1C
Column: 41593_2026_2432_MOESM2_ESM.xlsx-Supplementary_Table_4-Unnamed_42

Genes (193): ZNF827 OR2T10 PICK1 NEU4 LRRC42 BMP3 ZNRF2 ERLIN1 DCAF4L2 GSG1 TAS2R31 SLC7A4 IL1A RBKS RNF43 STON1 ZAN PRTFDC1 GRIK1 BUB3 ERVMER34-1 PLEKHB1 CCN6 TAF7 OR10H1 KTI12 ARHGAP33 SAMD5 FAM181A TSC22D4 MOV10 CYP39A1 RINL LRRC4C WLS PFDN2 SOX10 F2RL2 SASH1 ZNF860 ORC2 LHCGR KLHDC7A OR51M1 ZNF256 CTXN3 FOXP4 USH1G ADRB2 CADM4 LKAAEAR1 CUZD1 PPT2 SHOC2 FKBP1C UBE2L5 GNAT2 PROM2 ZNF112 ZNF618 CYTH2 ADH1A PDCD4 PCDH19 MANF FN3K ALKBH8 RRH IDH2 CLUL1 BEST2 AKR7A2 C6orf89 SUCO PCDHA2 LNPEP TMEM200A EHBP1 NECAB2 CCR10 PCYT2 ENTREP2 TBX3 OR4D9 AIFM3 CNTF PEAK3 SIRPB1 PPARG HMX3 RAD51AP2 TEN1 PPP2R3A MTHFD2 PTS CCDC28B GOLGA6B DQX1 SI PCDH20 GLIS3 EPS8L1 MARCOL LBHD2 KLHL3 RGMA COPZ1 PAM16 DACH2 SMIM30 BRWD3 TGFBR1 DNAJC12 ACTR8 TCF20 EFR3A SPCS1 BMPR1B GPATCH2L OR2G6 GK UGT2B17 NDUFA12 FBXW10 SLC13A2 KRT74 ARHGAP21 ZSCAN4 IL4I1 DNTTIP1 TRANK1 SYN2 PFKFB3 CACNA1F L3MBTL3 PRIMA1 CBLN1 SPMIP3 TEX10 RASAL1 GAGE10 KLK10 ASB1 CDC42EP4 IQCJ-SCHIP1 SIRPG PLA2G2A SLC18A3 P3H2 SAMD3 DCLRE1B HARBI1 NEDD1 FAM167B EBLN2 PTPRG PITX1 HPS5 MACROD1 KRT75 TOMM22 NUAK2 IQCJ UBQLN2 PYGL ADPRH FGF23 PRNP TRIM16 IRF9 PRR35 ZFAND4 SAMTOR OR52A5 USP6NL PIGBOS1 METRN VSX2 NPPC HSD3B7 SLC2A7 CNOT8 LTA SLC12A8 ABCC5 DORIP1 TSPYL4 TMEM125 C20orf144 MRPL33 DGCR6 SPRYD3 RNF17
Column: 41593_2026_2432_MOESM2_ESM.xlsx-Supplementary_Table_4-Unnamed_43

Genes (122): FOXL1 HSD17B13 CACNG8 LGR4 SBSN HTR2C URAD MYOM1 PIEZO2 BCORL1 MN1 CCDC63 APCDD1L PRR16 TENM2 NKAIN2 ANO7 ALKAL1 ST6GALNAC4 TPCN2 BRINP3 EFEMP1 CTSE LEPR TMEM26 PKNOX2 TRPC4 C12orf75 CSH1 SUGCT STAT6 EFNB1 CCDC102A SRXN1 ZNF70 LRRCC1 TPRX1 OASL ATP8B3 PHKA2 STARD9 VGLL2 KCND2 MT-ND5 RASSF8 NMUR1 TTLL12 MECOM RHOBTB1 ZNF483 SIPA1L2 HIF3A MT-ATP8 C2orf92 F2 MADCAM1 SLC41A3 OSR1 FOXP3 SPDEF OR2A25 SMAD3 FAT4 ADAMTS10 GPR20 DCAF8L2 KCNAB3 NYNRIN CAPN6 CDAN1 TRPC7 TMEM135 JRK CSMD3 SMYD1 GRIN3A CPA6 MUC19 HOXA2 IQCM FBN3 COL6A2 ARSB GRID2 CEP164 REPS2 SYDE1 GULP1 PREB CLDN19 CD300LG RBBP7 OR2A1 HHIPL2 CEP19 FGF11 KCTD15 TMEM212 NFATC4 PDZRN4 MFAP4 KCNJ3 FAM228B UBE2E3 DGKA NPY5R FABP3 OR2J2 FOXC2 PDE1A CNPY4 NKTR EBF2 GSE1 MYC ALG9 SULF2 AADACL2 KLHL26 KCNJ15 NUTF2 ISLR
Column: 41593_2026_2432_MOESM2_ESM.xlsx-Supplementary_Table_4-Unnamed_44

Genes (111): PLCB3 XG DBN1 NREP KCNIP4 HSFX1 CUX2 HKDC1 OTUB1 HSPB6 AMER1 FGF16 OR9G4 HAMP KLF1 TENT5B ZNF835 OR2AJ1 LRRC37B RBM15B GLI2 TBL1X MID1 GALNT14 ATF4 PANK4 AMMECR1 OGFOD3 BPIFB2 RAVER1 PAIP2 QPCTL SPATS1 TSPAN2 KIAA1614 WNT10A GGN TIMM29 KIRREL1 SLC25A38 MCAT DMP1 THAP8 ERICH6B SLC25A41 CYP26A1 HTD2 XRCC6 SLC16A8 ZBTB16 CHAT PDE6B DCUN1D2 CA10 PNKD ACKR3 IER3IP1 DTNB ACTRT3 SIX3 WT1 PUS3 SGF29 YBX2 CYP26C1 ZNF605 FREM1 ISM1 CYYR1 PLEKHG1 NNMT PECR STK11 PXDN GLMN PTH2 SPSB2 EPHX4 DHRSX PCDHB16 BAHCC1 MEX3D PGBD1 NFYA CR1L C11orf98 CDH7 INHBB GRAMD1B NEURL3 AP1S3 EPHB1 NPPA LTBP1 MS4A5 UBASH3B C19orf84 CMTM8 TUT1 RFX1 ANKRD62 PARP16 DMRTA2 LARP7 ZNF689 SPIB GCK HSD11B2 ADRB1 SZT2 NCLN
Column: 41593_2026_2432_MOESM2_ESM.xlsx-Supplementary_Table_4-Unnamed_45

Genes (126): CLEC3A LPAR4 MMP16 HAPLN1 EXTL1 SUPT3H EPYC DYNC1I1 MTMR12 RUNX3 TMEM45A GDF10 ACBD3 RFTN2 RAP2C CEP63 PPRC1 UGP2 COL2A1 RBPJL RNF217 LGALS3 MATN1 MYO1D HSF5 MALT1 MOGAT3 ADM2 SCARB1 FAM114A1 KLHDC10 CNN3 SOX6 SATB2 RRBP1 DDR2 PMM2 FIBIN GFPT1 STEAP1B PMP22 PI3 COL11A2 SORBS1 PPP1R3B ARCN1 ANKRD36 MON2 CHD2 UCMA TRABD2B COL9A1 P3H1 COL9A2 CREB3L2 SAR1B COPA C11orf58 GRP ERG MATN4 SLC2A13 DHRS3 FOXA3 SAMD4A PIBF1 ALDH1L2 FBLN7 ITIH6 SNX7 WWP2 PRKG2 WNK4 BCAT1 GALNT5 IL16 SYNPO NDUFAF2 P4HA1 XYLT1 GOLGA3 ADAMTS3 SEC31A ADGRA3 NLGN2 COPZ2 NMRK1 MEST CSPG4 FGF2 FLNB ROR2 PSD3 STEAP1 CALU NRK ITGA9 KLF14 HMGCLL1 ITGA10 UNC5C PLOD3 STK26 SLC25A33 PAPSS2 CSGALNACT1 SUSD5 PLCB1 SLC35D1 PAM KLHL13 N4BP2L1 HNMT MCEE SOX9 COL11A1 P4HA3 RARG EDIL3 TPM2 TNS2 ACAN NKX3-2 GLS SEC24D GPC3
Column: 41593_2026_2432_MOESM2_ESM.xlsx-Supplementary_Table_4-Unnamed_46

Genes (85): SMIM29 PHOX2A LPO LRRC31 VCAN KCNS2 PPP1R14C NKX3-1 CLTRN FYB2 RERG DIO2 ADAM9 CACNB2 TRMT11 SLCO2A1 FGF6 TCIM C4BPB ROM1 CHST13 WDR7 NKX6-3 GIT2 SEC16B OCSTAMP XCL1 INSYN2B USP9Y TESC GPHA2 FETUB RASEF SPSB1 CCDC89 KLK3 RHCG LTF MCCC2 ALDH1A2 FAM220A ITGB5 ZXDB UTY ANKRD13A ATP1B2 MT3 DLGAP2 SUSD2 HSPA1B A1CF PCSK1 RSPO3 MAGEE2 IQGAP2 PBOV1 HACD1 SLC31A2 LTBP2 NEURL1 OSGIN1 COX17 SLC46A3 TNFAIP3 PLA2R1 DDX60L KIRREL3 TMCC3 APOBEC3H ARSF IFIT1B SLC22A1 SLC12A2 TENM1 PAGE4 PASD1 LAMP3 TMEM238L LGALS16 OR1A1 RBM46 GCNT4 UBE2E2 JUN LY6G5C
Column: 41593_2026_2432_MOESM2_ESM.xlsx-Supplementary_Table_4-Unnamed_47

Genes (1271): MIF WTAP SLC7A6OS HINT1 GPHRA RPL22L1 CDIPT PIP4P1 RNPC3 ISCU FBRSL1 AIMP1 HBG2 PARL RASL11B ZNF571 UPRT PLEKHF2 EIF3K MEN1 UBB CCDC28A NOM1 MOB1A CPHXL SERP1 NDUFS4 PUS7L MRPL1 OR9A4 PFDN5 PTF1A TOP2B ATP5F1D AGBL5 ZBED8 SNRNP200 GADD45GIP1 CALCOCO1 RNF5 SHOC1 E2F5 CDC26 GXYLT1 CITED4 CDKAL1 TRPC5OS RPF1 RPL11 UBFD1 ZNF771 NACA CEPT1 NDUFS6 SEPHS1 SEH1L ANKRD34A TMTC3 WBP11 PAFAH1B3 WIPI2 DNAJC10 ZFP3 NEK8 RPL26L1 NUP42 FTH1 FRS3 JKAMP RPS9 TNPO3 THOC2 RAC3 DDX39B HIGD2A KLK2 NIPAL1 NOL6 DTWD1 PROZ EMX2 BCL2L11 PFN3 CRLF3 TIMMDC1 RNF181 INTS6L TRNT1 UBE2I GAREM2 HR RPL7 NTNG1 ASPRV1 BORCS6 ZNF589 RLIG1 BSG ERLIN2 SECISBP2 TIMM17A YPEL3 DYM SSBP1 SPCS2 AKR1C3 RNF169 SNRPD3 ADAMTS1 OR6N1 RPS19 HSPD1 RPL18 CENPV COMMD2 PRKRA SRA1 SNRPC ZSCAN26 ELOF1 KLHL24 NDUFS5 ECM1 CAPRIN2 PUDP HASPIN RPL7A GRAMD1C RPL10A EIF3D NSMCE4A RPS11 STAT1 EEF2 FBXO11 SCNN1G ARF4 CA14 ZDHHC8 SGCA RIMOC1 SPIN3 UQCRH ERP29 FNTA KLLN DERL3 CRTAC1 UCK1 BRMS1L MXD1 CDCA7L RPS24 SSR2 DCAF15 BAX SPINK14 ARHGAP12 CHURC1 C17orf78 SRSF9 MSL3 PHF3 TRMU CABP4 ABRAXAS1 CLDN16 DHX40 ZNF708 KCNK12 ALAS1 ZNF99 YAE1 FTL PRPF31 SMAD9 SUMF1 ADO SMIM26 WDR43 REL BAAT CUL5 GNAI3 ERG28 PSME3 SLC25A31 NOL7 CCT7 TMEM179B CCDC59 REC8 EXOSC5 CHN1 AKAP19 CUL2 HEMK2 HOMEZ CNGA1 TLE5 SLC60A2 GIT1 NRDC OSGEPL1 PAIP2B AP2S1 CORO1B ZNF92 APH1A CAST LAMTOR5 GOLGA8H RXFP2 PTOV1 THYN1 TSACC PLEKHB2 RIDA GLYATL1 SNF8 ERH RPS2 NDUFAF4 FASTKD2 MOB1B DPH3 COX10 RNF14 TTC36 ZNF699 RMND1 GPT ZNF626 SUGT1 PHF14 PZP PHC1 THAP1 MIS12 ORC5 ANKS3 RRN3 MBTD1 REX1BD MRPL43 PPFIBP1 MRPL18 RBBP5 CLEC20A ZNF766 BCCIP ZBTB20 ZNF619 SSB F11R ZFP62 GJD2 EXOSC3 BCAP29 PTPN21 NET1 CGNL1 SESTD1 YTHDC2 NOC4L U2SURP OSGEP RFX4 MYNN UNG LHX4 DHX8 AQR ABCD3 ABCD4 E2F3 ACY1 DMAC2L COX4I1 RPS26 ZNF565 COPB2 ATP6V1F RPS20 RNMT CRABP2 CCDC174 EXOSC4 CAPN7 CYCS DNAJC2 BUD31 TRMT13 IL5 TGFA RPL26 COX15 PSMG4 MTF2 CBLL1 LEMD3 GOLGA8A ZKSCAN2 TGOLN2 RPS3 NAXE NECAP2 KIN ATIC ODAM RPL13A BMP4 POLR3D MSH6 CCNQ ATG14 HNRNPR TRIM13 TTPAL CD320 TMT1A GPX4 RPLP0 SLC8B1 KHDC1 PNCK SATB1 FBXL18 UHRF2 XRN1 ZNF77 NIP7 GK3 SLU7 MTERF2 RPS7 PELI1 GAPDH TPK1 FBXO30 SNRNP27 MORF4L1 SAP18 UBE3D DHX33 PIGF IL3RA DPY19L3 ZC3H10 GSTM4 ERVK3-1 PPHLN1 MAGOHB ACOX3 WNT7B HIBCH EVI2A CTSF TMEM260 PCYOX1 SRSF6 UNC5CL SYNC PTMA HMGXB3 NELL1 STX3 MRPL11 ZNF207 DHX9 RP9 NME3 DPF2 PNMT METTL25 WDR5B ARL6IP4 NUDCD2 NDUFAF1 DUS4L CSNK2B NPFFR1 MPLKIP COG5 MED6 CERS3 HMGN1 RPS4X LRRC75B CHD1 POLE3 ZNF620 CFAP68 SELENOH ZNF850 CAAP1 ABCB7 YME1L1 ZNF124 ELAC2 FKBPL VPS35 RAB5IF DDX24 AZIN1 ZNF169 UBE3A SOX4 FIGNL1 C14orf93 TSNAX RBM26 LPXN PTRH2 CPSF1 VCF1 TCP1 SGCE HSPE1 ATP5F1A PABPC1 SMC1B IMPDH2 LCN8 RPS15 TMPRSS12 TCF7 GLI4 ANGEL2 CCNL1 SSTR3 HSPA13 ZNF337 CRYGB RPL17 MYL6 F8A1 BCKDHA TXNL1 TMEM160 SYNGR2 MEIOC HNRNPD KRIT1 NOL11 FAAP24 COX5B ASB3 ID3 RAB8A RPS8 EPM2AIP1 KRABD2 LACTB2 SCNN1B ALDH6A1 ZNF579 MICU1 SLC38A1 PKP2 PTTG1IP PARK7 POLR1B CYSTM1 TRAF3IP2 ATP6V1E2 NDUFA13 TRIR MED28 GPR78 MYO1G SPRED1 THAP6 GDI2 NICOL1 PCBP1 TRIM75 CRKL ARLN GOLM1 LIG3 COX16 CDC37 RPL8 RBM22 NAP1L4 TMEM123 MAK TMEM98 SKIC2 DNAJC16 METTL14 GLRX5 NUBP2 ZNF350 CACYBP TMEM161B GRK7 RTL8A CHD6 METAP1D VPS39 TIMM10B ATP5F1B FADS1 PADI6 RIOX1 BNIP2 ALKBH6 FKBP7 PRSS37 ZNF322 DCLRE1C BTD GCM2 FASTKD1 EIF2S3 RPL39 PEX11B MPDU1 RPL30 FAM76B SH3GLB1 FAM32A IFT80 ATP5MC1 ISCA1 PSMG3 DDTL SPDYA RUVBL1 GJB6 TIMM13 ADAT2 ZNF551 LIN7B TAF3 RBM45 MYOC SUMO3 RPUSD4 MRPL41 MED17 WDR12 XPR1 TAF1A PABPC4L ADAM32 DYNLRB1 CPSF3 NDFIP2 TMEM128 HELB RPL32 NOC2L USP22 TFAM EEFSEC FZD6 RPL31 GPANK1 NCR3LG1 HBA1 FXR1 USP34 MTHFS FIS1 CNBP MRPS31 NSA2 NKAP CUTA CDK20 INTS9 ZNF267 ATP5MF RPL27A C10orf95 KDM4E UFC1 DDX18 ZNF100 ZMYM2 C8orf33 MBTPS1 POT1 BABAM1 RPGRIP1L GCFC2 LAMA5 TRPM7 C11orf65 ATF6 HMGB3 EEF1B2 PPP4R1 CTDSP1 PAN3 CFAP97 MRPS16 YIPF3 CNIH1 GNGT2 SALL4 HEMK1 BDH2 KLRG1 VPS4B PCDHB14 KLHDC9 COMMD8 PRIMPOL ZXDA CARS2 ZNF883 KLHL11 THAP7 LMBR1 SNX12 CDKN1C LYZL1 UBC C2orf66 ABHD13 RPL13 ADH5 MRPS35 FUOM GSKIP MRPL38 COMMD6 VPS29 RPL15 DLD C18orf32 PDK1 PLEKHS1 ZNF34 UBE2B VPS4A SRSF1 USP25 NDUFB5 NRIP2 STX19 SLC35A4 LTN1 NFE2L2 RSAD2 JOSD1 DDX47 KRABD4 CCNC OTULIN GPR17 CCDC91 KATNBL1 TSR3 AMPD1 BRD7 NIFK SHPRH ARHGAP5 AP1AR SDHAF3 AGPAT1 TMEM176B FZD7 COX20 BRD9 GPRASP2 TIMM44 SPATA21 TMEM100 BTF3 KDM5A FCMR KIAA1191 UQCRC2 MKRN2OS CAPN9 MDK MYL6B RFNG MRPL40 ZNF286A FGF13 ZNF184 DUSP2 RINT1 ZNF22 RPS23 ERCC5 SLIRP ZNF789 MRPL54 SET IGSF6 PHB1 MRGBP SFPQ MRPL52 PGAM2 PAXX TRMT5 GSTP1 RPS6 CXCL17 RNF7 ZNF792 TMEM181 ZKSCAN3 TIMM8B DNAH14 EPX TRUB2 BZW2 RPF2 ADNP2 ZNF749 TMLHE FASTKD5 RMDN1 NECAP1 UPP2 CCDC148 LY6E WDR36 SNRNP25 BMPR1A RPS13 TMEM9B FAM221B AKAP3 PSMD12 GIN1 PYCR1 ACAA2 EID1 ITPRID2 ERAP1 SIKE1 SRRM2 TEFM WDR6 COPS9 PKN2 EVI2B TMEM9 TIA1 AMHR2 PLAA TLCD5 KIF2A NDUFA1 MRPL14 PAFAH1B2 CRIPT GTF2H5 ZNF143 ZNF599 CYP2D6 DCTN5 COA1 VWA2 SACM1L SPINK13 ZNF429 RAN FOXO3B ZNF431 RPL35 PKP4 NDUFAB1 ZNF57 ALKBH2 EVPLL SLC38A9 PPP4R2 MMP11 EIF3F OST4 SETMAR TFB1M ZNF891 SMLR1 NSUN3 RPLP1 SLC30A7 MRPL22 KGD4 NPM1 MAGOH TTC19 MAN2A2 BPNT1 C5orf63 DCAF4L1 SSMEM1 SAYSD1 ZNF800 BBIP1 JAGN1 POLB OR2AG1 HMBS MAP2K4 TARDBP PPAT GATAD1 RCC2 CCDC160 PSMA3 PSMA1 RPL35A RPL29 SF1 POLM AP1S1 GALNT4 COL6A6 MARVELD2 ZNF736 SNURF CGGBP1 ARMCX1 DCAF16 POLR2B ZNF622 NR5A1 HNRNPAB SLPI EPOR PNRC2 AIMP2 PMS1 EIF2A ZNF679 RPL5 FAM186A MBOAT1 ABCA12 KLHL12 VPS28 NOC3L UBE2G2 APAF1 COX11 C19orf73 ATP6V0B POP5 COX7C ZFP2 TFG CTTN FREM3 KANSL1L SARAF NUBPL ENY2 MGST1 SIX4 PCNP ZNF546 EIF4A2 FNDC4 SAMD7 ATXN7L3B RPL23A ZNF121 PYURF SF3A1 SUB1 TUBB8 ANKRD46 UBXN7 CACHD1 ZNF549 MFSD6L DECR1 SLC26A4 EIF2D UBE2J1 VIRMA PPP1R35 DNAJC24 BTG1 RASSF4 ZC3HAV1L ITM2C TCP11X2 TMPRSS11D TSN EIF1 SPACA5 FASN EIF5 CCT3 LY6G5B DNHD1 ARL13B APOOL TYW5 ATXN1L TOMM34 INTS8 CYP3A7 LCMT2 ATP2C1 HSP90AB1 GATA3 KDM1A TAF9B EXOC6B ZNF248 KYAT3 UBE2V2 SEPSECS APBB3 ZNF233 DNAJB6 MTX2 SLC6A16 ZNG1A CTU1 CLEC2D HSD17B8 RPL37 SLC39A10 SAMD13 MAGI1 SNAP47 KDM6A MCOLN2 UBAC1 SYT9 STRN3 PARS2 DNAJC9 YRDC TTC8 MTHFD2L FDPS TMCO1 THAP2 MEMO1 TMEM65 SNX16 COA6 TMEM60 ZNF428 SEMA4G PRAF2 GHITM THUMPD2 CLDN20 NDUFC1 LIPE FSD2 ZNF493 SLFN5 RPS18 TRMT112 TAF10 ZNF454 ANKRD40 RPP30 PLAC8 RPL22 PHF6 FASTKD3 PIAS2 EIF1B SDC4 HECTD1 SH2D2A ACSM6 CCDC25 SLC25A11 HEATR4 GATA2 TP53RK ACKR5 TMEM269 RPL37A USP3 EMC4 C6orf132 JADE3 ZNF32 POMGNT2 COG8 MRPL12 RPL36A CCDC71 FAU BRPF3 POLR2J ISL2 ZNF84 BDKRB1 RPS10 RPL9 SERPINE3 TRUB1 EXOC7 SLC5A11 PLCE1 GNG5 KLHL10 BAP1 ODF2L GPR6 LRIG2 NSD3 MEX3B SRPK1 SIX6 RPL18A TBPL2 RPL27 CBX3 TFF3 SLC39A1 ATAT1 MTCP1 CATSPERH ALOX12B IMP4 PLPP6 CERS2 ZRANB2 WDCP FOXA1 MAX SOD1 IFT74 ZMYND11 RPS27A MYCN SRFBP1 C9orf57 RPL19 CLU EMC2 ING2 NQO2 RPSA SELENOI CIMAP1A NAA30 FAM221A PPP1R14D IFT46 RPS5 SLC38A2 PARP1 MRPS21 RAD1 HSD17B10 DNTTIP2 PWWP3B EFCAB13 CCNB1IP1 ST6GALNAC3 USP16 EEF1E1 CPZ ANKRD50 SLC38A4 THOC3 ZNF468 CSTF3 NAA20 POLR1C HSBP1 PIK3C2A CHORDC1 SMU1 ING4 PHF13 PSMA4 PRKDC RPL3 AK3 PRELID1 PSENEN MICA LPAR2 COQ9 GSTZ1 PCDH10 ERV3-1 STAG2 RASA1 CCT4 NOG NKAPD1 FAM90A26 TBCA SPDYE3 SYAP1 MEX3A COIL SH3BGRL3 HNRNPUL1 ANKRD17 GTF2A2 ZNF639 TVP23B TPI1 RSBN1 SEPTIN12 SLC13A4 MANBAL ALOX12 PSMB4 ATP5PB CYB5B SRRM1 FILIP1L MTHFSD NSUN5 RPL36AL PPA1 SNRPD2 PPM1A ASB13 MCM7 ZNF529 SETD9 ZNF33B SAMD1 ARL14EP SLC30A1 WNK3 MED21 TM2D2 WFDC5 RACK1 PRP4K RGS4 UCHL1 PHF23 RNF8 SSU72 RPL12 RPS14 NIF3L1 GTF2H3 KTN1 NBN COMMD9 TRAM1L1 RPL23 MOSPD2 DNAJC19 FAM216A PABPC1L NOP53 SKIDA1 MARCKSL1 PARD6B NUDT15 SNRPE UFM1 PKD2L2 MIP TMEM223 RAB25 RBM39 DCTN4 ESRP1 KLB GALNT7 TMA7 POMGNT1 RASGEF1B MCM9 GNL3 LTA4H CLEC5A PSMB3 BOD1 RPS16 SCCPDH DCK DPY30 TSG101 CAV3 KRT10 ZNF177 ORC3 MUC15 TMCO5A SLFNL1 B4GALNT4 RELCH ZNF581 RPL6 GPR18 MFSD8 IVNS1ABP DSG3 ST13 SH2D7 ABCC12 POLDIP2 RPL10 YTHDC1 FLG2 RPL41 CENPT ZBED3 CBS PIM2 THUMPD3 CCKBR ZNF770 STAG3 SEPTIN7 ERP27 C6orf58 UBXN4 DKC1 SFRP1 NOB1 ZNF844 PM20D2 KNOP1 HELLS PCMTD1 RPL24 KBTBD7 BAMBI ATP9A AKT3 ZNF814 DBI MCTS1 FUCA2 P3H4 C1D NOAZFP PHF5A AGBL3 PPP1CC IDH3B RPS28 UCHL3 NFXL1 CD200R1L SLC39A2 MIA3 NDUFA5 HDGF TMEM203 PEBP1 NDUFA8 ZNF33A PPA2 CHMP5 EMC9 BTAF1 GPRASP3 RPL14 CCT2 RPS3A SYNCRIP APEX1 ZNF2
Column: 41593_2026_2432_MOESM2_ESM.xlsx-Supplementary_Table_4-Unnamed_48

Genes (60): CSN2 DLX6 CHAC1 CRYBA1 APOC2 PPP3R2 WNT10B TAS2R13 RAET1E GMPPA NPC1 IL15RA CORO6 JCHAIN CBLN3 SLCO5A1 METTL18 OR11G2 SERTM1 SHISA4 LINGO2 SPEGNB CD5 TAS2R50 NHERF4 RHOXF1 ZNF784 QRFP KCND1 PRAME TRPM3 DIPK2A CLEC4C OR8S1 KCNN4 ZNF385B CFHR3 PCDHGB7 PRKAG3 SOX3 FCGR3A RMC1 FRG2C ZBTB49 VWA5A LARP6 KCNA5 HPSE2 MSMP FBXL15 RET TXNDC8 IMPA1 TMEM247 TRIM54 FCRL5 ZNF341 LRTM3 PDE6A SSC4D
Column: 41593_2026_2432_MOESM2_ESM.xlsx-Supplementary_Table_4-Unnamed_49

Genes (84): TAS2R7 SPNS2 DND1 NPHS2 CAMK2A VAMP8 OC90 BPHL FAM240A CRYGN RHOT1 UBQLNL PIK3R2 GPRC5B DNAH8 CLDND2 CDH20 VPREB3 NQO1 ASB17 GRPR LRIT3 GOLPH3 LRATD2 LIPT2 TRH ADAMTSL5 SPR TAS2R8 KRTAP5-9 CCL5 B3GNT9 MCIDAS POMT2 LMO3 TMEM82 TMEM80 MS4A15 MYEOV ANKRD31 NR2F6 UNC119B POLR3F C1QTNF9 RIOK1 OR10K1 FAM110C OR2V2 OCM ORM2 TIMM8A POU5F1B NES HLA-DOB ICOS GTF2H1 CDON CCR8 TRPV6 MED30 PDLIM5 PNMA6A PTK6 ABCG5 CNFN FLRT1 MSL1 KAT2A PRKAA2 SPINT3 INHA PNMA6F PIGO CARD14 PDF KMT5C TEF GABRA2 CTAGE15 LMOD3 MKNK2 DEFB108B ZFPL1 DSC2
Column: 41593_2026_2432_MOESM2_ESM.xlsx-Supplementary_Table_4-Unnamed_50

Genes (143): PATE4 DLX3 ADGRG7 CTSV BSPH1 FABP4 CCDC116 NPIPB8 CCL25 SLBP ZNF737 SLC5A1 GABRG3 WRN MCM2 PEX11G QRICH2 CEACAM7 RPS6KA4 SMIM41 FAM163B HOXC4 DSPP TCHH IFI27 MRPS11 ZNF841 IL20RA PSG2 NR2C2AP RNF223 MCCD1 WNT6 SNAI3 SLC22A7 DR1 FYN CDKN2A ADRA2A PSG4 CSHL1 TIGD3 TIAM1 PTER ARSJ PGA3 NUDT10 HCRTR1 ADRA1D SULT2B1 SMPDL3B ADAMTSL2 HEPN1 GARIN2 DUOX2 TEX29 BCAS3 ANXA8 RTL10 SCG2 RBM20 CALN1 CYP19A1 HSD3B1 ART5 SLC35F6 PLA2G1B CD70 RASGRF1 PVALB NUP210 TEX35 SERPINA12 CH25H ATRIP PDIK1L CTNNB1 GPRIN2 DCBLD1 MOS NUTM2F E2F1 FOLR3 NOTUM ALKAL2 AIRE PPP1R15B DSP AOX1 PET117 RHBDL3 KLK6 DEFB134 ADH1B FAF1 SH2D1B TFAP2C KLRG2 DHODH GTPBP6 TTC39C TP53I11 TAS2R10 PRKCG MCM5 SHLD1 ETNPPL MRGPRF FICD ZNRF3 CPB1 TNS4 BYSL GLDC TIGD2 GALM C12orf71 CEMIP2 HNF1A ACER1 NTSR1 MRPS33 SERHL2 B3GNT6 SACS CCDC127 DAPL1 USB1 PLA2G3 MYZAP RBM34 FAM153A HAO1 PVRIG HESX1 UBQLN3 SPRYD7 RCCD1 TAS2R46 PPIC PRSS54 SQOR ESS2
Column: 41593_2026_2432_MOESM2_ESM.xlsx-Supplementary_Table_4-Unnamed_51

Genes (99): TMEM271 SLC35G6 RRP36 C11orf68 PHETA2 TAS1R1 PRRT1 JDP2 CHCHD7 F8A3 UQCRHL TMSB15B CCDC73 TINCR FKBP6 IDI2 CCNB3 PCDHGA7 AQP1 SEPTIN14 TNFRSF4 A2ML1 TACR2 COX7B2 BAD TRIM7 HGH1 RETN ZNF843 ATP4A TCP11 BNIP5 CCDC9 ICAM4 ITGA3 PITX3 IL1RN FSCN2 NPIPA7 BEST3 FAM86B2 MUC16 TAS2R5 MUSTN1 SPAG4 THRSP S100A16 WDR1 SWSAP1 POF1B ACOT6 CLDN34 ESYT3 TPTE THTPA CYP2W1 LGALS4 ZNF705B IL17B PRPS1 ZFP92 ARHGAP40 KCNJ14 ROMO1 AWAT2 ZBTB12 IDH3G KRT4 CCDC9B PRB1 LOXL4 RAB40AL PKD2L1 PROX2 ADGRA1 KRT78 CYB5R2 JMJD8 RILP DUOXA1 C1orf116 CDHR2 PCDHA6 ANKRD18A CLIC3 UPK1B C1orf105 RETSAT PRSS53 DEFA3 ETFB LYPD3 KRT13 DVL2 MT1E TMEM121B SLC25A1 CCL19 UTS2B
Column: 41593_2026_2432_MOESM2_ESM.xlsx-Supplementary_Table_4-Unnamed_52

Paper: PMC13724278 (part 6 of 12)
